Gene lists read by software from the paper's tables and supplementary files (Rummagene). Names were converted to human gene symbols, whatever the organism studied; row order is not kept.

Genes (14): MAFF ATF3 SGK1 HSPA1A GAPDH DDIT3 MAFB DDIT4 CCL3 GDF15 CCL2 HSPA6 CCL20 PHLDA1
Column: v1.xml-Table_2-Gene

Paper: PMC6292725
